Paper: PMC12774775 (part 2 of 6)
Gene lists read by software from the paper's tables and supplementary files (Rummagene). Names were converted to human gene symbols, whatever the organism studied; row order is not kept.

Column: mmc2.xlsx-PAR_RARG_merge_q5_Narrow_subKO-ENSEMBL_ID
Genes (2370): AAAS, AAK1, ABCA13, ABCA4, ABCB10, ABCB8, ABCB9, ABCC10, ABCC3, ABCC4, ABCD3, ABCD4, ABCF1, ABHD12, ABHD2, ABHD4, ABL1, ABLIM1, ABLIM2, ABO, ABR, ABRA, ABTB2, ACAA1, ACADVL, ACBD5, ACIN1, ACKR3, ACMSD, ACOT7, ACTB, ACTBL2, ACTG1, ACTL6A, ACTL7B, ACTN1, ACTN4, ADAM17, ADAM8, ADAM9, ADAMTS20, ADAMTSL1, ADAMTSL4, ADAP1, ADCY7, ADCY9, ADGRD1, ADGRG1, ADGRG5, ADGRG6, ADGRG7, ADPRM, ADRB1, ADRB2, ADRM1, ADSS1, ADTRP, AEBP2, AFAP1L2, AFG1L, AFG2A, AFG3L2, AGA, AGBL5, AGFG2, AGO2, AGPAT2, AGPS, AGRN, AGTPBP1, AHCTF1, AHCY, AHCYL1, AHDC1, AHNAK, AHNAK2, AHRR, AHSA1, AIFM2, AIG1, AJUBA, AKAP10, AKAP12, AKAP13, AKAP6, AKNA, ALCAM, ALDH16A1, ALDH1A2, ALDH1A3, ALDH3A1, ALDH3B1, ALDH6A1, ALDOA, ALG10B, ALG14, ALKBH5, ALOX5AP, ALOXE3, AMIGO2, ANAPC15, ANG, ANGEL2, ANKH, ANKMY1, ANKRD1, ANKRD11, ANKRD13C, ANKRD33B, ANKRD65, ANKRD9, ANO1, ANO6, ANXA1, ANXA11, ANXA13, ANXA2, ANXA3, ANXA7, ANXA8, AOPEP, AP1S2, AP3S1, AP4S1, AP5S1, APEX1, APIP, APMAP, AQP1, AQP3, ARAP1, ARAP3, ARF4, ARFRP1, ARHGAP1, ARHGAP23, ARHGAP29, ARHGAP32, ARHGEF16, ARHGEF17, ARHGEF18, ARHGEF19, ARHGEF28, ARHGEF37, ARHGEF7, ARID1A, ARID3B, ARIH2, ARK2N, ARL14, ARL14EPL, ARL4A, ARL6IP6, ARMC10, ARMC5, ARMH3, ARPC1B, ARPC5L, ARRB2, ARRDC1, ARSI, ARTN, ASAP2, ASB2, ASB9, ASCC2, ASCL2, ASNS, ASNSD1, ATF1, ATF3, ATF4, ATF7-NPFF, ATG14, ATG2A, ATG4C, ATG5, ATL2, ATP11A, ATP1B1, ATP1B3, ATP2A2, ATP2B1, ATP2B4, ATP5PD, ATP9A, ATPSCKMT, ATXN1, ATXN7L1, ATXN7L3, AUTS2, AVPI1, AXIN1, AXL, AZIN2, B4GALT5, B9D1, BACH2, BAG3, BAHCC1, BAIAP2, BAIAP2L1, BAMBI, BANF1, BANK1, BASP1, BAZ1B, BBIP1, BBS10, BCAM, BCAR3, BCAS4, BCHE, BCKDHB, BCL2L1, BCL2L11, BCL2L2, BCL3, BCL7A, BCL9L, BEGAIN, BEST2, BHLHE40, BICD2, BIRC3, BIRC7, BLCAP, BLTP1, BLVRA, BMAL1, BMERB1, BMF, BMP1, BMPER, BMPR1B, BNIP2, BNIP3L, BNIP5, BPHL, BRAT1, BRD2, BRD3, BRF1, BRI3, BRINP1, BRMS1L, BRSK2, BTBD16, BTG2, BUD13, BUD31, C10orf143, C11orf68, C11orf86, C12orf71, C19orf33, C1orf116, C1orf226, C1orf74, C2CD4A, C2orf42, C2orf80, C4orf36, C4orf46, C5orf63, C6orf132, CA14, CABLES1, CACFD1, CACUL1, CACYBP, CALM2, CALML5, CAMK2A, CAMK2G, CAMKK1, CAND1, CAP1, CAPN1, CAPN2, CAPNS1, CARD16, CARD19, CARHSP1, CARM1, CASC3, CASP9, CASQ2, CASTOR1, CASZ1, CAV1, CAVIN2, CAVIN4, CBFA2T2, CBFA2T3, CBLB, CBLC, CBX4, CCAR1, CCDC12, CCDC18, CCDC47, CCDC54, CCDC6, CCDC71L, CCDC77, CCDC82, CCDC85B, CCDC85C, CCDC88B, CCDC97, CCL11, CCNA1, CCND1, CCNG1, CCNL1, CCNT1, CCR7, CCR9, CD44, CD46, CD5, CD55, CD58, CD82, CD9, CD93, CDC123, CDC14A, CDC14B, CDC20, CDC25B, CDC42BPB, CDC42BPG, CDC42EP1, CDC42SE2, CDC7, CDCA4, CDCP1, CDH1, CDH13, CDH18, CDH23, CDH8, CDIN1, CDK14, CDK2AP2, CDK6, CDKN1A, CDKN2AIP, CDKN2D, CDYL, CEACAM16, CEL, CELA3B, CELF4, CELSR1, CELSR2, CEMIP2, CENPH, CENPN, CEP152, CEP170B, CEP63, CEP68, CERS5, CFAP126, CFAP144, CFAP54, CFAP61, CFAP69, CFL1, CFLAR, CGRRF1, CHAC1, CHCHD5, CHD8, CHD9, CHGB, CHMP1B, CHMP7, CHST11, CHTOP, CIAO2A, CIB1, CIPC, CITED2, CKB, CKS2, CLCC1, CLCN3, CLCN6, CLEC3B, CLIC5, CLIP1, CLN3, CLOCK, CLPB, CLPTM1L, CLSTN1, CLXN, CNBD2, CNDP2, CNIH3, CNN2, CNN3, CNOT12, CNOT4, CNOT9, CNPPD1, CNPY2, CNR1, COA1, COA8, COG5, COL12A1, COL27A1, COL4A2, COL4A6, COL5A1, COL7A1, COLGALT1, COMTD1, COQ4, COQ7, COQ8B, CORO1C, CORO2A, COX14, COX15, COX20, COX6A1, COX6B2, COX7A2, COX8A, CPPED1, CPT1A, CRADD, CRAMP1, CREB5, CREBRF, CREG2, CRELD2, CRIP2, CRISPLD1, CROCC, CRTC3, CRY1, CRYBG3, CSF1, CSNK1D, CST3, CST7, CTAGE1, CTDSP1, CTDSP2, CTDSPL2, CTNNA1, CTNNA2, CTNNBIP1, CTNND1, CTPS1, CTSO, CTTN, CUEDC1, CUL4A, CUX1, CXADR, CYB5B, CYCS, CYGB, CYP24A1, CYP26B1, CYP51A1, CYRIB, CYSRT1, CYTH3, DAAM1, DAB2IP, DAD1, DAGLA, DAPK2, DCAF11, DCAF4, DCC, DCLK1, DCTN4, DDIT3, DDIT4, DDR1, DDX42, DDX47, DDX5, DEDD, DEDD2, DENND10, DENND2C, DENND3, DGKB, DGKH, DGUOK, DHPS, DHRS3, DIP2B, DIPK1A, DIPK2A, DISP3, DKKL1, DLD, DLG1, DLG5, DLK1, DLX1, DMAC2, DMAC2L, DNAH17, DNAI7, DNAJB12, DNAJB2, DNAJC15, DNAJC17, DNAJC2, DNAJC27, DNAJC6, DNAJC9, DNASE1L3, DNASE2, DNMT1, DOCK5, DOK7, DPF3, DPM2, DPP3, DPP9, DPY19L1, DRD3, DSG2, DSP, DST, DSTN, DUOX2, DUSP11, DUSP5, DUSP6, DUT, DYNC1H1, DYNC2I2, DYNLRB1, DYNLT1, DYNLT4, DZIP3, E2F6, E2F7, ECSIT, ECT2, ECT2L, EDAR, EDN1, EDN2, EEA1, EEF1A1, EEF2K, EEF2KMT, EFEMP2, EFHC1, EFHD2, EFL1, EFNA1, EFNA4-EFNA3, EFNA5, EFNB2, EFR3A, EFS, EGFL6, EGFR, EGR1, EGR2, EGR3, EHD1, EHD2, EHF, EIF1, EIF2AK2, EIF3L, EIF4A2, EIF4EBP1, EIF5A, ELAPOR1, ELAPOR2, ELF1, ELF2, ELF3, ELFN1, ELL, ELOVL1, ELP5, EMC9, EMD, EML3, ENKUR, ENO3, ENSA, ENTPD6, ENY2, EP300, EPAS1, EPB41L1, EPHA2, EPHB2, EPHB3, EPHB4, EPOR, EPPK1, EPS15, EPS8, EPS8L3, EPSTI1, ERCC1, ERCC4, ERCC6L2, ERGIC1, ERGIC3, ERH, ERICH6B, ERMAP, ERMP1, ERN1, ESCO1, ESD, ESR2, ESRRA, ESRRB, ESYT2, ETAA1, ETFA, ETV1, ETV6, EVI5, EWSR1, EXD3, EXOC1, EXOC1L, EXOC3L4, EXOC6B, EXPH5, EXT1, EXTL2, EYA2, F11R, F2RL1, F3, FAABTP, FAAP20, FADD, FAM168A, FAM174B, FAM193A, FAM216B, FAM227A, FAM43A, FAM53C, FAM78B, FAM9C, FANCC, FANCL, FARS2, FASN, FASTKD2, FASTKD4, FAT2, FAT4, FBLIM1, FBLN1, FBP1, FBRS, FBRSL1, FBXL12, FBXL13, FBXL15, FBXO16, FBXO24, FBXO31, FBXO34, FBXO36, FBXO45, FBXO5, FBXW10B, FBXW11, FBXW2, FCHSD2, FCN2, FGD2, FGD3, FGF19, FGF3, FGFR2, FHAD1, FHOD3, FIBCD1, FIBIN, FIBP, FIS1, FIZ1, FKBP5, FLNA, FLNB, FLOT2, FLRT3, FLYWCH2, FMC1-LUC7L2, FMN1, FMNL2, FNBP4, FNDC3A, FNDC3B, FNIP2, FNTA, FNTB, FOLR1, FOS, FOSB, FOSL1, FOSL2, FOXA1, FOXJ2, FOXJ3, FOXK1, FOXN3, FOXO3, FOXP4, FPGS, FRMD6, FRMD8, FSCN1, FSTL3, FSTL4, FTH1, FTL, FTSJ1, FURIN, FUS, FXR1, FXYD5, FYB1, FZD1, G2E3, GABARAPL1, GABARAPL2, GABPB1, GABRR2, GADD45B, GALNT1, GALNT12, GALNT2, GANC, GAREM1, GARS1, GAS2, GATA6, GBE1, GCAT, GCDH, GCFC2, GCLM, GCN1, GCNT3, GDA, GDF15, GEMIN8, GET3, GFI1, GFM1, GFPT2, GGA1, GGA2, GHR, GIPC1, GJB3, GJB4, GJB5, GJB7, GLI1, GLI3, GLIS2, GLMN, GLUD1, GLYCTK, GM2A, GMDS, GMFB, GNA12, GNAI3, GNAL, GNB2, GNE, GNG4, GNGT1, GNL1, GNPDA1, GOLGA1, GOLGA2, GOLM1, GORASP2, GPBP1, GPC1, GPCPD1, GPM6A, GPR137, GPR137C, GPR157, GPR37L1, GPR39, GPRC5A, GPRC5C, GPX4, GRAMD4, GRB2, GRB7, GREB1L, GRIA2, GRID1, GRK6, GSDME, GSE1, GSG1, GSN, GSR, GSTM3, GSTP1, GSTZ1, GTF2A2, GTF2F2, GTF2I, GTF2IRD1, GTF2IRD2B, GTF3C5, H1-0, H2BC13, H4C2, H4C8, HACL2, HAPSTR1, HARBI1, HCAR2, HCFC1R1, HDGF, HDLBP, HEBP2, HECTD1, HECW2, HERC4, HERPUD1, HES1, HES2, HEXIM1, HGH1, HIBADH, HIVEP1, HK2, HM13, HMG20A, HMGA1, HMGN2, HMGXB3, HMX1, HNRNPF, HOMEZ, HOOK2, HOXA3, HOXA4, HOXB3, HOXB7, HRK, HS1BP3, HS3ST3B1, HS6ST1, HSBP1L1, HSD3B1, HSDL2, HSF2, HSPA4, HSPA4L, HSPB1, HSPBAP1, HSPD1, HTR1E, HTR3A, HTRA2, IARS2, IBA57, ICE1, ID1, ID3, IER2, IER3, IFFO2, IFT38, IFT57, IFT80, IFT81, IGF1R, IGF2BP3, IGFBP6, IGFL2, IGSF9, IKBKB, IL18, IL1RAP, IL24, IL33, IL37, IL38, IL6R, IMMT, IMP3, IMPA2, INAVA, INCA1, INF2, ING1, ING2, INO80, INO80C, INPP1, INPP5A, INPP5F, INPPL1, INTS13, INVS, IPO7, IPPK, IQGAP1, IQGAP2, IQUB, IRAK1BP1, IRF1, IRF2BP2, ISG15, ISG20L2, ISLR2, ITCH, ITGA3, ITGA4, ITGA6, ITGAL, ITGB1, ITGB4, ITGB5, ITGB6, ITM2B, ITPK1, ITPRID2, ITPRIP, ITPRIPL2, IVL, IZUMO4, JADE2, JAG1, JARID2, JOSD1, JPT2, JUN, JUNB, JUP, KANK2, KANSL3, KAT5, KATNAL1, KATNBL1, KAZALD1, KAZN, KBTBD7, KCNA5, KCNB1, KCNC1, KCNC4, KCNIP3, KCNK1, KCNK17, KCNK18, KCNQ5, KCNS3, KCNU1, KCTD1, KCTD11, KCTD15, KCTD16, KCTD20, KCTD7, KDM1A, KDM3A, KDM6B, KHDC4, KIAA0040, KIAA0930, KIAA1217, KIAA1671, KIDINS220, KIF13B, KLF10, KLF13, KLF5, KLF9, KLHL12, KLHL21, KLHL24, KLHL26, KLHL29, KLK10, KLLN, KLRG1, KMT2D, KMT5A, KPNA1, KPNA3, KPNA7, KPTN, KREMEN2, KRT15, KRT17, KRT18, KRT5, KRT7, KRT74, KRT78, KRT8, KRT80, KRT86, KSR1, KXD1, KYNU, L3HYPDH, LAMA3, LAMA4, LAMA5, LAMB3, LAMB4, LAMTOR1, LAPTM5, LARP1, LARP7, LASP1, LATS1, LCN2, LCOR, LDLR, LDLRAD1, LDLRAP1, LEKR1, LETM2, LETMD1, LFNG, LGALS1, LGALS3, LGALS8, LHFPL2, LHFPL3, LHX6, LIMA1, LIMK1, LIPC, LITAF, LITAFD, LLGL2, LMBR1, LMBR1L, LMNA, LMNTD1, LMO4, LMTK2, LMTK3, LMX1B, LOC107986837, LOC114841035, LOC124906010, LOC128092253, LOC128125822, LOC400499, LOXL4, LPCAT3, LPCAT4, LPIN3, LRIG3, LRP1, LRP10, LRP5, LRRC51, LRRC59, LRRC8A, LRRC8C, LRRC8D, LSM1, LSR, LTBP1, LTBP3, LTBP4, LUZP1, LY6D, LY6E, LYPD3, LYSMD2, LZTS2, MACF1, MACROD1, MAFK, MAGEF1, MAGIX, MALL, MAN1A2, MAN2C1, MAP1LC3B2, MAP2K1, MAP2K3, MAP3K14, MAP3K2, MAP3K21, MAP3K4, MAP3K6, MAP3K7, MAP3K8, MAP3K9, MAPK8, MAPK8IP3, MAPKBP1, MARCHF5, MARF1, MARK1, MARK2, MATCAP1, MAZ, MB, MB21D2, MBD2, MBD3L1, MBIP, MBP, MCAT, MCC, MCL1, MCM7, MCTP2, MEAF6, MEAK7, MECOM, MED11, MED13, MED15, MED27, MED9, MEGF6, MEIS2, MELTF, MESP2, MET, METTL13, METTL16, METTL21A, METTL25, METTL27, METTL3, MFN1, MFSD1, MFSD11, MGAT2, MGLL, MGRN1, MGST1, MIB1, MICA, MICAL2, MICALL1, MIDEAS, MIDN, MIEF1, MIEN1, MIIP, MIPOL1, MIS18BP1, MISP, MLC1, MLH1, MLLT10, MLXIP, MMAB, MMP13, MMP14, MMP28, MMP7, MMS19, MMUT, MNT, MON1B, MOSPD3, MPHOSPH10, MPL, MPPED2, MPZL2, MROH8, MRPL4, MRPL42, MRPL48, MRPL54, MRPS10, MRPS16, MRPS18A, MRPS18B, MRPS28, MRRF, MRTFA, MSANTD3, MT2A, MTCL2, MTFP1, MTHFD1L, MTMR11, MTRF1L, MTURN, MTX2, MUC1, MUC4, MUSK, MUTYH, MXD4, MYADM, MYC, MYEOV, MYH14, MYH9, MYL4, MYMK, MYNN, MYO10, MYO16, MYO18A, MYO1B, MYO1C, MYO1D, MYO1E, MYOF, MYPN, N4BP1, NAA16, NAA20, NAA25, NAA38, NAA40, NACC1, NADSYN1, NAGK, NAMPT, NANOS3, NARF, NAV2, NBEAL1, NBN, NCAPH2, NCDN, NCOA3, NCOA7, NCOR2, NDRG1, NDRG2, NDST1, NDUFA11, NDUFV2, NEBL, NECTIN1, NECTIN2, NECTIN4, NEDD4, NEDD4L, NEDD8-MDP1, NEK8, NEK9, NEMP1, NEMP2, NEU1, NF1, NFAT5, NFATC1, NFATC2, NFE2L2, NFIC, NFKB2, NFKBIZ, NHEJ1, NHSL3, NIBAN2, NID2, NINJ1, NINL, NIPAL2, NIPSNAP3A, NKX1-2, NMT1, NOBOX, NOL3, NOL6, NOTCH3, NOX4, NOXO1, NPAS2, NPBWR1, NPTN, NPTX1, NR1H2, NR2E3, NR2F1, NR4A1, NR6A1, NRARP, NRBP1, NRL, NRP1, NSMAF, NSMCE2, NSUN2, NSUN6, NT5C2, NTM, NTMT1, NTNG2, NTRK2, NUAK1, NUBP1, NUBPL, NUCKS1, NUDT8, NUMB, NUP107, NUTF2P4, NXN, NXPE3, NXT1, NYAP2, NYX, OAF, OCEL1, ODF2, OGA, OGDH, OLFM4, OLFML2A, OR1J2, ORC3, OSBP2, OSBPL3, OSBPL7, OSBPL9, OSTF1, OTOGL, OTOL1, OTUD7B, OVOL2, OXA1L, P2RX4, P2RY6, P3H2, P3H4, PABPC1, PACRG, PACSIN3, PADI1, PADI4, PAFAH1B1, PAICS, PAK2, PALM2AKAP2, PALMD, PANK1, PAPOLA, PAPPA, PAQR4, PAQR5, PARD3, PARD6B, PARL, PARP10, PARP11, PARP2, PARP4, PAWR, PAX3, PAX8, PAX9, PBX3, PC, PCBP2, PCDH1, PCDH15, PCED1B, PCK2, PCNX2, PCSK4, PCSK5, PCSK6, PDCD4, PDCL, PDE12, PDE2A, PDE4A, PDHX, PDLIM1, PDP1, PDZD8, PEAK1, PECAM1, PERM1, PEX14, PEX5, PFKFB2, PFKFB3, PFKP, PGAP4, PGD, PGPEP1, PGRMC2, PHACTR2, PHF1, PHF12, PHGDH, PHLDA2, PHLDA3, PHLPP1, PHPT1, PICK1, PIDD1, PIGL, PIM1, PIP5KL1, PISD, PITPNM3, PKIB, PKM, PKN2, PKP1, PKP2, PKP4, PLA2G4E, PLAAT2, PLAAT5, PLAT, PLAU, PLAUR, PLB1, PLCXD3, PLD1, PLEC, PLEK2, PLEKHA2, PLEKHG1, PLEKHG2, PLEKHG3, PLEKHG5, PLEKHG6, PLEKHG7, PLEKHH2, PLEKHH3, PLEKHM2, PLEKHO2, PLG, PLK3, PLK5, PLLP, PLOD3, PLPP7, PLPPR1, PLTP, PLXNA2, PLXNB2, PMEPA1, PMF1, PMM2, PNKD, PNN, PNPLA8, POLA1, POLD4, POLE3, POLR1D, POLR2H, POLR3B, POLR3D, POLR3E, POMGNT2, POMP, POMZP3, POR, POU2F1, POU2F2, PPA1, PPARD, PPARG, PPCDC, PPFIBP1, PPFIBP2, PPIH, PPIL2, PPL, PPP1CA, PPP1R10, PPP1R12B, PPP1R13L, PPP1R15A, PPP1R15B, PPP1R16A, PPP1R16B, PPP1R1C, PPP1R35, PPP1R3C, PPP1R9B, PPP2R1A, PPP2R2D, PPP2R3C, PPP5C, PRDM1, PRDX1, PRDX5, PRICKLE3, PRIM1, PRIM2, PRKAG1, PRKAG2, PRKCE, PRKCH, PRKCI, PRKCSH, PRKG2, PRKRA, PRMT2IP, PROC, PROCR, PROM2, PROSER1, PRPF38B, PRPS1, PRR14L, PRRC2A, PRRC2B, PRSS16, PRSS22, PRSS38, PRXL2A, PRXL2B, PSAP, PSD3, PSMA5, PSMA6, PSMB9, PSMD7, PSMD9, PSME3IP1, PSPH, PTBP2, PTCH1, PTCHD4, PTDSS2, PTER, PTGER4, PTGES, PTGES2, PTGR2, PTHLH, PTK2, PTK2B, PTK7, PTMA, PTMS, PTP4A1, PTPA, PTPN1, PTPN14, PTPN2, PTPN3, PTPN6, PTPRF, PTPRH, PTPRJ, PTPRK, PTPRU, PTRH1, PTTG1, PUDP, PUM2, PXDC1, PXDN, PXN, PYCR2, PYGB, RAB10, RAB14, RAB18, RAB26, RAB31, RAB34, RAB3IP, RAB40C, RAB4B, RAB5B, RAB5IF, RAB6A, RABEPK, RABGAP1, RABGAP1L, RABGGTA, RAC1, RAD1, RAD23A, RAD50, RAD51B, RAI1, RAI14, RALGDS, RALGPS1, RALY, RAP1B, RAP1GAP2, RAPGEF1, RAPGEF3, RARA, RARB, RARG, RASA3, RASAL2, RASEF, RASGRF1, RASSF6, RB1CC1, RBBP6, RBBP8NL, RBFA, RBKS, RBM14-RBM4, RBM15, RBM23, RBM27-POU4F3, RBM4B, RBM7, RBMXL1, RBP1, RBPJ, RBPMS, RCBTB2, RCOR1, RD3, RDX, REEP3, REEP5, RELT, RERE, REXO4, RFC4, RFFL, RFK, RFX2, RGS12, RGS6, RHBDF1, RHEB, RHOBTB3, RHOC, RHOD, RHOF, RHOV, RHPN2, RIC8B, RICTOR, RIMOC1, RIN2, RIOK1, RIOK3, RIPOR3, RMC1, RNASEH1, RNASEH2A, RND3, RNF13, RNF14, RNF144B, RNF19A, RNF19B, RNF212, RNF215, RNF217, RNF220, RNF224, RNF31, RNF39, RNH1, RNPEPL1, RNPS1, ROCK1, ROPN1L, RORA, RORB, RP1L1, RPAP2, RPE65, RPEL1, RPL10, RPL12, RPL22L1, RPL26, RPL3, RPL41, RPL5, RPLP1, RPN1, RPS14, RPS17, RPS24, RPS6KA4, RPS6KL1, RPTOR, RRAS, RRBP1, RREB1, RRM2B, RRP12, RTEL1, RTN3, RTN4, RUNX1, RUNX2, RXRA, RYK, S100A10, S100A11, S100A16, S100A2, S100A6, S1PR5, SACK1A, SACK1G, SACK1H, SAE1, SAMD4A, SAMD9, SAP30BP, SARS1, SARS2, SATB2, SBF2, SCAF1, SCAMP2, SCAMP3, SCAND3, SCFD1, SCHIP1, SCMH1, SCN11A, SCNN1A, SCYGR1, SCYL3, SDC1, SDC4, SDHC, SDR39U1, SEC14L1, SEC16B, SEC22C, SECISBP2, SELENOK, SEM1, SEMA3A, SEMA4B, SEPTIN10, SEPTIN2, SEPTIN9, SERP2, SERPINA2, SERPINB1, SERPINB13, SERPINB5, SERPINE1, SERTAD2, SERTAD3, SERTAD4, SET, SETD6, SETX, SF1, SF3B5, SFN, SFSWAP, SGF29, SGMS2, SH2B1, SH2B3, SH2D3A, SH2D3C, SH2D6, SH3BGRL2, SH3BP4, SH3GL3, SH3PXD2A, SH3TC1, SH3TC2, SH3YL1, SHANK2, SHB, SHC1, SHC3, SHISAL2B, SHLD2, SHOC1, SHTN1, SIAH2, SIDT2, SIGIRR, SIM2, SIN3A, SINHCAF, SIPA1L2, SIPA1L3, SIRAL1, SIRT2, SIX1, SKAP2, SKI, SKIDA1, SKIL, SLA, SLC11A2, SLC15A2, SLC16A3, SLC16A5, SLC22A11, SLC22A16, SLC22A2, SLC22A23, SLC22A5, SLC25A13, SLC25A23, SLC25A24, SLC25A25, SLC25A28, SLC25A3, SLC25A35, SLC25A45, SLC25A51, SLC27A3, SLC28A1, SLC29A2, SLC2A1, SLC2A4RG, SLC2A6, SLC30A1, SLC30A10, SLC30A7, SLC35A2, SLC35C1, SLC35D4, SLC35E2B, SLC35F2, SLC38A2, SLC39A4, SLC3A2, SLC43A2, SLC44A3, SLC45A4, SLC48A1, SLC61A1, SLC6A2, SLC7A1, SLC7A5, SLC9A3, SLCO1B3-SLCO1B7, SLCO3A1, SLITRK1, SLPI, SLX4IP, SMAD3, SMAD6, SMARCA5, SMC5, SMCP, SMDT1, SMG9, SMIM1, SMIM13, SMIM38, SMNDC1, SMOC1, SMOX, SMPD1, SMURF1, SNAP47, SNCG, SNN, SNRPA, SNRPD1, SNX11, SNX15, SNX19, SNX5, SNX7, SNX9, SOCS4, SOD2, SORCS1, SOS2, SOX13, SOX15, SP1, SP4, SPA17, SPACDR, SPAG4, SPAG7, SPATA2, SPATA2L, SPATS2, SPC24, SPECC1, SPEN, SPINDOC, SPINT1, SPINT2, SPMAP2L, SPO11, SPPL2A, SPRR2F, SPSB1, SPTBN1, SPTLC1, SQSTM1, SRC, SRCAP, SREBF1, SRGAP1, SRI, SRMS, SRSF10, SSC4D, SSH1, SSH3, SSTR5, ST3GAL3, ST6GALNAC2, ST7L, STAM2, STARD10, STARD13, STARD9, STAT2, STK10, STK11IP, STK17B, STK24, STK32C, STK35, STK39, STK40, STON2, STOX1, STPG1, STRA6, STRIT1, STRN, STX10, STX1A, STX3, STX7, STYX, SUCLA2, SUCO, SULF2, SUSD1, SWSAP1, SYNCRIP, SYNE1, SYNJ2, SYPL1, SYS1, SYT12, SYT8, SYTL1, SYTL3, SYVN1, SZRD1, SZT2, TAF10, TAF12, TAF2, TAF4, TAF6, TAF6L, TAF8, TAGLN2, TALDO1, TAPBP, TARBP1, TARS1, TARS3, TAS2R1, TATDN3, TAX1BP3, TBC1D1, TBC1D2, TBC1D22A, TBC1D31, TBC1D8, TBCC, TBCD, TBL1X, TBPL1, TBPL2, TBXAS1, TCEANC, TCERG1L, TCFL5, TCP11L1, TEAD1, TEAD3, TEDC1, TEF, TENM2, TENT5A, TENT5B, TERF2, TES, TESK2, TEX35, TEX44, TEX46, TEX48, TFAP2A, TFAP2C, TFAP4, TFB1M, TFCP2, TFE3, TFEB, TFPI, TG, TGFA, TGFBI, TGFBR3, TGIF1, TGM4, THAP1, THAP11, THBD, THBS1, THBS2, THSD4, THUMPD1, THUMPD3, TIMELESS, TINF2, TIPARP, TIPIN, TJAP1, TJP1, TJP2, TKT, TLCD2, TLCD4, TLE1, TLE3, TLE4, TLL1, TLN1, TLR10, TM2D3, TM9SF4, TMBIM1, TMC1, TMC7, TMC8, TMCC1, TMCC2, TMED1, TMED10, TMED4, TMEM102, TMEM106B, TMEM134, TMEM138, TMEM143, TMEM168, TMEM18, TMEM185B, TMEM204, TMEM219, TMEM230, TMEM242, TMEM250, TMEM258, TMEM275, TMEM276, TMEM40, TMEM44, TMEM45A, TMEM45B, TMEM62, TMEM65, TMEM9, TMEM91, TMOD3, TMPRSS4, TMPRSS5, TMSB4X, TMTC2, TMUB2, TNC, TNFAIP2, TNFAIP8, TNFRSF11B, TNFRSF12A, TNFRSF1A, TNFSF8, TNIP1, TNRC18, TNS3, TNS4, TOB1, TOMM6, TOMM70, TOP1, TOP6BL, TOR1B, TOX2, TP53INP2, TPBG, TPCN1, TPD52L1, TPM1, TPO, TPR, TPRG1, TRA2B, TRAF1, TRAF3IP2, TRAF4, TRAF7, TRERF1, TRHDE, TRIB1, TRIM16, TRIM2, TRIM28, TRIM29, TRIM37, TRIM41, TRIM55, TRIM56, TRIM8, TRIO, TRIOBP, TRIP13, TRIP6, TRMO, TRMT10A, TRNP1, TRPC4, TRUB2, TSACC, TSC22D4, TSEN15, TSEN34, TSG101, TSLIG3B, TSPAN1, TSPAN14, TSPAN15, TSPAN2, TSPAN31, TSSC4, TSSK1B, TSTD2, TTC17, TTC23, TTC31, TTC32, TTC39C, TTC6, TTC7A, TTC7B, TTL, TTLL1, TUBA1C, TUBA4A, TUBGCP4, TUFT1, TVP23B, TXLNG, TXN, TXNL4A, TXNRD1, UACA, UBAC1, UBAP2, UBC, UBE2I, UBE2J2, UBIAD1, UBL3, UBQLN1, UBR4, UFSP1, UGCG, UGDH, UGT1A6, ULBP3, UNC13D, UNC5B, UPF2, UPK2, UPP1, UQCC1, UQCC4, UQCRC1, UQCRH, UQCRHL, USP13, USP16, USP20, USP31, USP38, USP40, USP48, USP8, UST, UTP11, UTRN, UTS2B, VAMP1, VANGL1, VAPA, VASP, VAV1, VAV2, VAV3, VCL, VCX2, VDR, VEGFA, VGLL4, VIPR1, VMP1, VPS13D, VPS18, VPS28, VPS37B, VPS37C, VPS4B, VPS50, VPS72, VSIG10L, VSIR, VWA8, WASHC5, WBP4, WDFY2, WDR13, WDR38, WDR72, WDR73, WEE1, WNK2, WNT10A, WNT5B, WNT7B, XCL1, XDH, XPA, XPO1, XXYLT1, YAP1, YEATS4, YLPM1, YWHAG, YWHAH, YWHAZ, YY1AP1, ZBED4, ZBED8L, ZBTB20, ZBTB26, ZBTB35, ZBTB37, ZBTB43, ZBTB44, ZBTB48, ZBTB7B, ZC3H10, ZC3H12A, ZCCHC14, ZCCHC24, ZDHHC1, ZDHHC11B, ZDHHC7, ZER1, ZFAND6, ZFP36, ZFP36L1, ZFP37, ZFPL1, ZFPM1, ZKSCAN5, ZMIZ1, ZMYM5, ZMYND8, ZNF121, ZNF124, ZNF132, ZNF136, ZNF165, ZNF180, ZNF20, ZNF217, ZNF219, ZNF222, ZNF263, ZNF274, ZNF326, ZNF333, ZNF335, ZNF337, ZNF33A, ZNF341, ZNF362, ZNF367, ZNF397, ZNF41, ZNF426, ZNF438, ZNF439, ZNF45, ZNF469, ZNF487, ZNF488, ZNF518A, ZNF524, ZNF526, ZNF544, ZNF550, ZNF551, ZNF564, ZNF608, ZNF627, ZNF628, ZNF641, ZNF648, ZNF655, ZNF683, ZNF684, ZNF69, ZNF703, ZNF706, ZNF709, ZNF740, ZNF750, ZNF763, ZNF771, ZNF787, ZNF79, ZNF827, ZNF839, ZNF879, ZNF883, ZNF91, ZNRF3, ZPLD1, ZSCAN25, ZSWIM4, ZSWIM6, ZSWIM7

Column: mmc3.xlsx-Sheet1_H3K4me3-Unnamed_11
Genes (826): ABCA13, ABCC9, ABHD14A, ABL2, ABRA, ABT1, ACBD4, ACMSD, ACO1, ACP3, ACP7, ACTL10, ADAM8, ADAM9, ADAMTS1, ADAMTS14, ADAMTS3, ADAMTS6, ADCY5, ADCY7, ADGRL1, ADGRL3, ADM2, ADRB1, AFDN, AFG2A, AGAP2, AGL, AIM2, ALDH1A2, ALDH1L2, ALDOC, ALKBH2, AMN, AMOTL1, ANG, ANGPTL4, ANK3, ANKDD1B, ANKMY1, ANKRD11, ANKRD36C, ANKUB1, ANTXR2, ANXA6, APOH, ARAF, ARAP2, AREG, ARG2, ARHGAP22, ARHGAP24, ARHGAP40, ARHGEF19, ARHGEF6, ARL4C, ARMCX1, AS3MT, ASCC2, ASL, ASXL2, ATOSB, ATP2C1, ATXN10, ATXN7L3B, B3GNT3, B4GALNT4, BATF3, BBC3, BBS9, BCAS3, BCHE, BCL3, BEX2, BEX4, BEX5, BLVRA, BRAT1, C14orf132, C1GALT1C1L, C2, C2CD4C, C4BPA, C5orf47, C6orf58, C8orf88, CABP1, CACNB1, CACUL1, CAPNS2, CAPRIN2, CASP10, CC2D2A, CCDC3, CCDC59, CCDC69, CCDC7, CCL20, CCN6, CCNE1, CCZ1, CD274, CDC34, CDC42EP5, CDCA4, CDH11, CDH12, CDH2, CDH6, CDH8, CDH9, CDK17, CDYL2, CEBPD, CECR2, CENPW, CEP162, CERS1, CFAP251, CFAP263, CFAP47, CFHR3, CGB8, CHODL, CHRNA7, CHST11, CHST9, CISH, CLCA1, CLIC2, CLMP, CNBD1, CNTFR, CNTNAP2, CNTNAP4, COL13A1, COL1A2, COL6A1, COL6A2, COL8A2, COMMD3-BMI1, COXFA4L2, CPM, CPNE8, CR2, CRABP2, CRACD, CRCP, CREB5, CRTC1, CSF2, CSMD2, CSNK1E, CSTA, CTH, CTHRC1, CXCL1, CXCL2, CXCL3, CXXC4, CYB5A, CYP24A1, CYP27A1, CYP27B1, CYP2B6, CYP2J2, CYP3A5, DAB2, DAPP1, DCAF12L1, DCDC1, DCT, DHRS4L2, DIP2C, DLG3, DMRT2, DNAJC12, DNM3, DOC2B, DOCK10, DPY19L2, DRC5, DTNA, DTX3, DUSP4, DUSP5, DUXA, ECE1, ECT2L, EDNRB, EEF1A1, EFNB1, EGFLAM, EGR3, EIF1, EIF4G3, ELF4, ELFN1, ELFN2, ELMO1, ELOVL4, EMC2, EMP3, ERCC1, EREG, ERV3-1-ZNF117, ERVMER34-1, ESR2, ETV1, EXOC1, EYS, F2RL1, FAAP20, FAM110A, FAM110B, FAM171A2, FAM221A, FAM43B, FAP, FAR2, FBRSL1, FBXL7, FGD6, FGF5, FGGY, FHIP1A, FIBIN, FKBP9, FKTN, FLRT3, FMN1, FMNL3, FMR1NB, FOCAD, FOXK1, FRAS1, FUOM, FYB1, GABRA3, GAL, GALNT13, GDF15, GEM, GEMIN6, GHR, GJE1, GK, GLB1L3, GLDC, GLIPR1, GLIS2, GLUD1, GPAT3, GPC6, GPIHBP1, GPM6B, GPNMB, GPR101, GPR137B, GPR156, GPR3, GPR35, GPR39, GPR63, GPRASP1, GPX5, GPX7, GRIK2, GRIN2D, GRIN3B, GSDMC, GSDMD, GSTO2, GUCY1A1, GUSB, HACD4, HAPLN2, HAPLN3, HAPSTR1, HAS3, HBE1, HCLS1, HDAC9, HERC5, HERC6, HESX1, HLCS, HNMT, HOMER2, HOPX, HOXB3, HOXB9, HOXC4, HOXC5, HOXC8, HSD17B12, HYAL1, IFI27, IFI44L, IFI6, IFNA2, IFNA8, IGFL3, IGSF22, IKZF3, IL12RB2, IL1A, IL1B, IL1R1, IL1RAPL2, IL20RB, IL32, IL7R, INHBA, INO80C, INPP5A, IQSEC1, IRAK1BP1, IRF4, ISM1, ITGA3, ITGB1, ITGB6, ITIH6, JAM2, KANK1, KAT14, KCNAB1, KCNG1, KCNH8, KCNJ12, KCNJ8, KCNK5, KCNMA1, KCNQ3, KCNS1, KCNU1, KCTD8, KDELR3, KDR, KEAP1, KIAA0232, KIAA1549L, KIAA1671, KIF21B, KIF26B, KIF7, KIZ, KLC3, KLHL13, KLHL36, KLK8, KREMEN1, KREMEN2, KYNU, LAMA2, LAMC3, LARGE1, LAYN, LHFPL1, LHX5, LHX6, LHX9, LIFR, LIMK2, LIMS1, LIN28B, LINGO2, LIPG, LNP1, LNX1, LOC101927375, LOC112268458, LOC124900192, LOC124902738, LOC124904411, LOC128966684, LOXL1, LPAR5, LPXN, LRATD1, LRFN1, LRFN5, LRIG2, LRP3, LRRC23, LRRC75B, LTBP1, LTBP4, LURAP1, LUZP4, LYPD3, MAD1L1, MAF, MAGEC1, MAGEC2, MAGED1, MAMLD1, MAN1A1, MAOB, MAPK13, MAPK15, MARCHF4, MARCOL, MAST1, MCAM, MCAT, MCF2L2, MFGE8, MGA, MGST1, MINK1, MISO1, MKKS, MKX, MLF1, MLXIPL, MMP14, MMP16, MMP19, MRPL33, MTMR8, MUC1, MYCBPAP, MYLK, MYO15B, MYO1D, MYOZ2, MYPN, MYRF, NAB1, NALF1, NAPSA, NAV1, NAV2, NAV3, NBEA, NCKAP5, NCR3LG1, NDN, NECTIN4, NEU1, NEXMIF, NFE2L3, NFIB, NHS, NHSL2, NIPAL2, NKAIN3, NKD2, NKX2-2, NKX2-4, NLRP6, NMU, NNMT, NNT, NOG, NOM1, NOS1, NPM2, NR4A1, NRP2, NRTN, NSMAF, NTMT1, NUCB2, NUDT11, NUF2, NUPR1, NUS1, NUTF2P4, OAS1, OAS2, OASL, OCEL1, OLFM2, OLFM3, OPLAH, OR11H6, OR1F1, OR1J2, OR4C13, OR5M11, OR6S1, OSBP2, OSBPL6, OXTR, P2RY1, P3H3, PAK1, PALM2AKAP2, PAPPA, PAQR3, PARP15, PARP16, PARVB, PASD1, PC, PCDH15, PCDH17, PCDHB11, PCDHB12, PCDHB15, PCDHB2, PCED1B, PDCD1LG2, PDE3B, PDGFRA, PEAR1, PER3, PERCC1, PEX5, PFKFB3, PGF, PGGHG, PHETA2, PHF24, PICALM, PIK3R4, PIWIL4, PJA1, PKHD1, PKN1, PLCB4, PLCH1, PLCH2, PLCXD3, PLD6, PLEC, PLEKHA4, PLEKHA5, PLEKHF1, PLEKHG4B, PLSCR2, PLXNB3, POLGARF, POMGNT2, POP5, POPDC3, PPARD, PPM1J, PPM1K, PPP1R3C, PPP2R2C, PRDM1, PRDM9, PRDX3, PRICKLE1, PROCR, PRSS16, PRSS3, PRSS33, PRUNE2, PSMA1, PTCH2, PTGS2, PTP4A3, PTPRH, PTPRM, PUS10, PYCR1, RAB28, RAB3IL1, RAB43, RAB7A, RAB7B, RAC2, RAD21L1, RAD51AP2, RADIL, RAG1, RAP1A, RASAL1, RASAL2, RASGEF1A, RASL10B, RASL11B, RASSF1, RASSF4, RASSF6, RBFOX1, RCN3, RERGL, RFTN1, RGL3, RGS16, RGS22, RHBDD2, RHBDL2, RHOBTB1, RHOQ, RIGI, RIMKLB, RIMS1, RIMS2, RMDN2, RNASE7, RNF128, RNF43, ROBO1, RPE65, RPSA2, RTN4, RTN4RL2, RTP3, RUBCNL, RUNX2, RUSC2, RYR2, S100A14, S100A2, SALL4, SAMTOR, SATB1, SCARB1, SCARF2, SCD5, SCIN, SCN9A, SCNN1A, SDC3, SDK2, SELENOM, SEMA3A, SESN1, SH2D2A, SH3GL3, SH3KBP1, SHISA2, SHOX2, SIAH1, SIAH3, SIX2, SKAP2, SLC13A3, SLC15A2, SLC16A1, SLC16A2, SLC16A9, SLC1A1, SLC22A31, SLC29A4, SLC2A13, SLC2A3, SLC30A8, SLC35E4, SLC35F3, SLC37A2, SLC39A8, SLC43A1, SLC43A3, SLC44A5, SLC5A9, SLC6A15, SLCO2A1, SLITRK6, SMCO1, SMCO4, SMPDL3A, SNORC, SNX10, SOX14, SP3, SP6, SPATA31F1, SPATA6L, SPATS2, SPEF2, SPMAP2L, SPMIP6, SPOCK1, SPON2, SPRED2, SPTBN4, SRPX, SSC4D, ST6GALNAC5, ST8SIA1, ST8SIA4, ST8SIA6, STEAP1, STEAP2, STK17B, STK31, STMN2, STPG4, STX3, SULT1A2, SYCP2L, SYNPO, SYNPO2, SYT14, TAC4, TACC1, TAF6, TAFA5, TAGLN3, TASL, TBC1D30, TBC1D31, TBCK, TBX21, TBX6, TC2N, TCEAL3, TCIM, TENM1, TENM2, TENT5D, TET1, TEX13C, TFAP2D, TFPI, TGFBR3L, THEMIS2, THSD4, TIA1, TIAM1, TIMP1, TMC8, TMEM106B, TMEM121, TMEM150C, TMEM156, TMEM204, TMEM265, TMEM38B, TMEM62, TMEM63C, TMEM67, TMEM92, TMIGD3, TMPRSS11D, TMPRSS11E, TMPRSS13, TNC, TNFRSF13C, TNFRSF18, TNFRSF8, TNFRSF9, TNIP1, TPST1, TRABD2A, TRAF1, TRHDE, TRIM56, TRIM71, TRPC1, TRPS1, TSPAN7, TSPYL5, TTC28, TTC39B, TTC6, TTC7B, TUB, TUBB8, TULP3, UBC, UBE2QL1, UBR4, UGT1A8, UGT8, UMPS, UPP1, USP46, UVRAG, VCAN, VCX, VEZT, WIPI1, WNT10B, WNT5B, XK, XKR4, YIF1B, YWHAZ, YY1AP1, ZBED2, ZBTB41, ZC3H7B, ZC4H2, ZFHX3, ZFYVE9, ZNF100, ZNF107, ZNF138, ZNF160, ZNF18, ZNF185, ZNF208, ZNF239, ZNF253, ZNF257, ZNF273, ZNF300, ZNF311, ZNF320, ZNF419, ZNF423, ZNF429, ZNF43, ZNF430, ZNF492, ZNF493, ZNF556, ZNF585A, ZNF589, ZNF66, ZNF680, ZNF681, ZNF699, ZNF708, ZNF711, ZNF726, ZNF730, ZNF736, ZNF738, ZNF829, ZNF85, ZNF883, ZNF90, ZNF92, ZNF93, ZNG1C, ZSWIM2

Column: mmc3.xlsx-Sheet1_H3K4me3-Unnamed_25
Genes (274): ABCA3, ABLIM1, ABR, ACOT1, ACSL5, ADARB2, ADRA1B, AKAP9, AKIRIN2, AKR1C2, ALKAL1, ANGPT1, ANKRD2, ANOS1, APCDD1, AQP11, AR, ARAP3, ARTN, ATP6V0E2, B3GALT4, BCAM, BEGAIN, BMF, BNC2, C1QL1, CACNB2, CACNG4, CASZ1, CCNJL, CDC42EP4, CDH2, CDH4, CDKN2B, CEP120, CEP85L, CHIT1, CHST14, CIITA, CLDN4, CLYBL, CNDP2, CNR1, COBL, COL3A1, COL4A4, COL8A1, CPS1, CXXC5, CXorf38, CYP19A1, CYP26A1, CYTH1, DAAM1, DAPK2, DCLK2, DISP2, DUOX2, DYNC2I2, EDAR, EDN2, EFNA2, EMX1, ENPP6, EPB41L1, ERICH5, ESR1, EXOC3L4, EYA2, FADS2, FAM131B, FAM50A, FAT3, FDFT1, FLNC, FOXA1, FOXD4L5, FOXL1, FSCN2, FSTL4, GATA5, GBX2, GCHFR, GMDS, GMPR, GNE, GPC1, GPR37, GSE1, H4C15, H4C8, HCAR2, HCAR3, HELT, HNRNPH1, HRK, HS3ST6, HS6ST1, HSPA12A, IFITM10, IGFBP2, IGSF9B, INF2, INHBB, INTS12, IQGAP2, IRF2, IRF5, IRF7, IRX1, ISLR2, ITGBL1, JAKMIP3, KCNF1, KIF26A, KIFC3, KLHDC10, KLK5, KRT13, KRT5, KRT81, LACTB2, LATS1, LBX1, LDLRAD4, LHX2, LHX6, LIMCH1, LINGO1, LOC124902766, LOC124903827, LRRFIP1, LUZP2, MAFB, MAFG, MAN1A2, MAP3K1, MAPRE2, MBP, MCF2L, MEF2C, MEGF6, MEIS1, MEST, MFAP1, MID1, MPPED2, MRTFA, MTUS2, MUC4, MYO5C, MYOCD, NAB1, NACC2, NAP1L4, NAV2, NEDD4, NEUROG1, NFE2L1, NKAIN3, NOTCH3, NOTUM, NPTX1, NRG2, NRG3, NRG4, NTN1, NUB1, OCLN, OLFML2A, OSBPL1A, OSR2, PAK6, PALM, PAPLN, PARN, PAX2, PDE10A, PDE4D, PDLIM3, PIK3R1, PLAAT4, PLAT, PLEKHA7, POU2AF3, POU3F1, PPARGC1A, PPP2R2B, PRDM6, PRKAG2, PRR5, PRSS22, PSD4, PTGER2, PUS10, QKI, RAB24, RAB26, RALGPS1, RAMP1, RBM20, RBMS1, RDM1, RECQL4, REPIN1, RGMA, RGS17, RIIAD1, RIMBP2, RIPOR2, RPS6KA2, SCARF1, SCNN1A, SCNN1G, SELENOP, SEMA4D, SEMA6D, SERPINB13, SHF, SHH, SLC7A7, SLCO3A1, SMARCD3, SNCAIP, SORCS2, SORT1, SOX1, SOX8, SPINT1, SPIRE2, SPTB, SPTLC2, SRPK2, SSR1, STK39, STOX2, SUSD1, SV2B, SYNM, SYNPO2, SYT8, TBX3, TCERG1L, TEX10, THEM6, TMC1, TMEM170B, TMEM200A, TMEM229B, TMEM255B, TMEM266, TMEM62, TMT1A, TNFAIP2, TNFAIP8, TNS3, TRMT9B, TRPC3, TRPV6, TSTD1, UBAC1, UBN2, UGT1A10, UPK2, VIPR2, WDR64, WNT10A, YPEL3, ZBTB16, ZKSCAN7, ZNF483, ZNF516, ZNF608, ZNF630
